Paper: PMC6376018
Source: Rummagene, which extracts columns of genes from supplementary tables. Genes are given as human symbols even where the study used another organism, and not in the table's order.

Column: 41598_2019_39391_MOESM2_ESM.xlsx-Table_S9-Unnamed_4
Caption: their clinical relevance. 520 VPFIs were predicted to be deleterious in several diseases (Table **S9**)  Table S9
Genes (400): A2ML1, ABCA1, ABCA12, ABCB1, ABCC11, ABCC2, ABCC8, ABCG5, ABCG8, ACADL, ACADS, ADAM17, ADAMTS10, ADAMTS17, ADD1, ADGRG1, ADGRV1, AGL, AGT, AIPL1, ALDH1B1, ALDH5A1, ALDH6A1, ALG9, ALS2, ALX4, AMACR, AMPD1, ANK1, AP4B1, APOA5, APOB, ARHGEF15, ARHGEF28, ARSB, ARSL, ASAH1, ASPM, ASXL1, ATM, ATP2B2, ATP6V1B1, ATP7A, ATP7B, ATXN1, ATXN3, AXIN2, B3GLCT, BAG3, BCHE, BMP2, BRCA2, CACNA1C, CACNA1H, CACNA1S, CACNA2D4, CARD14, CASQ2, CAVIN4, CC2D1A, CCDC8, CCM2, CCP110, CCT5, CDAN1, CDC6, CDH23, CDIN1, CDK10, CDK16, CDT1, CEP152, CEP290, CFAP53, CHD6, CHIT1, CLCNKB, CLDN19, CLN3, COASY, COL11A1, COL12A1, COL17A1, COL2A1, COL4A3, COL4A4, COL5A1, COL6A2, COL6A3, COL9A1, COL9A2, COMT, COQ6, COX10, CPA6, CPAP, CPLANE1, CPOX, CPS1, CPT2, CTSC, CUBN, CUL3, CYP19A1, CYP4F2, DCLRE1C, DCN, DIAPH3, DLAT, DLL3, DMD, DMP1, DNAAF2, DNAAF4, DNAH1, DNAH11, DNAH14, DNAH3, DNAH5, DNAH7, DNAH8, DNAH9, DNAI1, DOCK6, DOCK8, DRC1, DRC2, DSP, DSPP, DUOX2, DYNC2H1, EFHC2, ELN, ELP1, ENO3, EOGT, EPB41L1, EPG5, EPHX1, EPHX2, ERBB2, ERCC2, ERCC6, ESRRB, ETFB, EVC, EVI5, EYA4, EYS, F5, FAM20A, FANCI, FAT4, FBN1, FBN2, FERMT1, FGFR4, FKTN, FLNB, FLT3, FLT4, FOXN1, FRAS1, FREM1, FREM2, FUT2, FYCO1, GALC, GATA6, GBE1, GFM2, GHRL, GJB4, GLDC, GLRX5, GNAT2, GORAB, GP6, GRXCR1, GSDME, GSN, HMCN1, HNF1A, HNF4A, HPS1, HPS4, HPS5, HSD17B4, HSD3B7, HYDIN, HYLS1, IFT80, IFT88, IGHMBP2, IL17RA, INVS, IQCB1, IRF6, ITGA6, ITGA9, ITGB4, JUP, KBTBD13, KHK, KIF7, KL, KLHL41, KRIT1, KRT13, KRT14, KRT75, KRT83, LAMA2, LAMA4, LAMB1, LAMB3, LARS1, LCA5, LCK, LDHA, LEFTY2, LIG4, LIPC, LIPE, LMNB1, LOXL1, LOXL3, LPIN1, LRIT3, LRP2, LRP4, LRRK2, LTBP4, MAN2B1, MBL2, MCEE, MCM3AP, MCPH1, MDN1, MLC1, MSH6, MTAP, MTHFD1, MTHFR, MTR, MTRR, MUSK, MUTYH, MYO15A, MYO1A, MYO1C, MYO5A, MYO5B, MYO6, MYOM1, MYPN, NAGLU, NAT2, NBEAL2, NCF4, NDUFAF7, NEB, NEBL, NEFH, NEXN, NHS, NIN, NOTCH2, NPC1, NPHS1, NQO1, NUDT15, OBSL1, OCA2, ODAD1, ORC1, OTOA, OTOF, OTOR, PALLD, PANK2, PCDH15, PDGFRA, PDSS1, PDX1, PFKL, PGM1, PHGDH, PIEZO2, PIGT, PJVK, PKD1, PLA2G7, PLEC, PNPLA3, PNPLA6, POLE, POLG2, POLH, PON2, PPARG, PPP1R3A, PRG4, PRKDC, PRPH, PRSS12, PSMB8, PTCH1, PTF1A, PTPRQ, RAD50, RAD51C, RAI1, RAPSN, RBM20, RBPJL, RECQL4, RMND1, ROBO2, RP1L1, RPE65, RPGR, RSPH3, RSPH4A, SACS, SCN3A, SCN4A, SDC3, SEC23B, SETBP1, SETX, SGCG, SH3TC2, SHROOM4, SIGMAR1, SIM1, SLC12A3, SLC24A2, SLC26A3, SLC29A3, SLC38A5, SLC45A2, SLC52A3, SLC6A20, SLC6A5, SLCO1B1, SLX4, SMCHD1, SMPD1, SOS1, SPATA16, SPATA7, SPEF2, SPTB, SQSTM1, STAT2, STOX1, STRA6, SUCLA2, SYNE1, SYNE2, SZT2, TCAP, TCOF1, TET2, TGIF1, TLR3, TMC1, TMC6, TMEM237, TMPO, TNFAIP3, TNFRSF11A, TPO, TRAF3IP2, TRIOBP, TRIP11, TRMU, TRPM1, TRPM4, TRPV4, TSEN54, TTN, TTR, TXNRD2, UQCRC2, USH1C, VARS2, VDR, VSX2, WDR35, WDR62, WDR72, WFS1, WHRN, WNK1, WWOX, XRCC1, ZFYVE27, ZNF592

Column: 41598_2019_39391_MOESM3_ESM.xlsx-A_CNV-Unnamed_9
Caption: by ≥1 CNVs or SVs in at least 1/22 alleles (Fig. S3A and Table **S8**)  Table S8
Genes (87): ALG1L2, AMY2A, ANKRD36, ARL17B, C4B, CACNA1C, CES1, CLSTN1, CNTNAP2, CNTNAP4, CPNE4, CR1, DDAH1, DOCK5, DUSP22, EIF3C, ELMOD1, FAM90A1, FANK1, FKBP5, FRG1, GALNTL6, GOLGA8A, GOLGA8B, GPRIN2, HERC2, HLA-DQA1, HLA-DQB1, HLA-DRB1, HLA-DRB5, HNRNPCL1, HSF2BP, HYDIN, IKBKB, IMMP2L, KIR2DL1, LILRA3, LRMDA, MLIP, NRXN3, OCLN, OR2T1, OR4K2, OR4K5, OR51A4, PARG, PCCB, PDE4DIP, PDPR, PIWIL1, PLEKHS1, PRORP, PSG5, PTPRT, RCC1L, RIMBP2, SCAP, SCAPER, SEC22B, SERF1B, SERHL2, SGK1, SIGLEC14, SIRPB1, SLC25A24, SMN2, SNTG1, SPOCK3, SULT1A1, SYT15, THSD4, TJP2, TMLHE, TPO, TPTE, TRB, TYW1B, UGT2B17, UGT2B28, UPK3B, VSTM1, WASHC2C, WWOX, ZAN, ZFP14, ZNF317, ZNF490

Column: 41598_2019_39391_MOESM3_ESM.xlsx-B_SV-Unnamed_8
Caption: by ≥1 CNVs or SVs in at least 1/22 alleles (Fig. S3A and Table **S8**)  Table S8
Genes (777): A2ML1, A4GALT, AAGAB, ABCA1, ABCA6, ABCD2, ABCG1, ABHD12B, ABLIM2, ABR, ABTB3, ACADL, ACAP3, ACSBG2, ACSL3, ACSL5, ACSM3, ACVR1C, ADAM10, ADAM12, ADAMTSL1, ADAMTSL2, ADCY1, ADCY8, ADCY9, ADGRD1, ADGRE3, ADGRL4, ADGRV1, AGPAT5, AGPS, AGRN, AHCTF1, AHRR, AKAP13, AKNAD1, AKT3, ALDH3A2, ALK, ALPP, AMDHD1, AMPH, ANGPT1, ANK2, ANKRD10, ANKRD12, ANKRD13C, ANKRD33B, ANO1, ANTXR2, APLP2, APP, ARHGAP24, ARHGEF10, ARMS2, ASIC2, ASMT, ASTN2, ATP10A, ATP11A, ATP12A, ATP13A4, ATP2B2, ATP2B4, ATP5MJ, ATP6AP2, ATP8A2, ATP9B, ATXN7L1, B4GALNT2, BANK1, BAZ1A, BBS9, BCAS4, BCCIP, BCL2, BMAL1, BMPR1A, BOK, BORCS5, BPGM, BRF1, BRSK2, BSND, C1orf87, CACNA2D1, CACNB2, CALCRL, CAMK1D, CAMKK1, CAP2, CARD10, CARD11, CASP8, CBFA2T3, CCBE1, CCDC171, CCDC50, CCDC60, CCDC66, CCDC73, CCNY, CCSER1, CD58, CDC123, CDC34, CDH13, CDH19, CDH23, CDH4, CDH7, CDH8, CDK15, CDK19, CDK5RAP2, CDKAL1, CEP85L, CERS3, CERS6, CFAP299, CFAP36, CFDP1, CGAS, CHD2, CHLSN, CHPT1, CHST9, CHSY1, CIMIP6, CLASP2, CLEC6A, CLIC4, CLIC5, CLSTN1, CLSTN2, CNN2, CNOT10, CNOT6, CNTN4, CNTN5, CNTNAP2, CNTNAP4, CNTNAP5, COA1, COG4, COL18A1, COL19A1, COL23A1, COL24A1, COL28A1, COL4A2, COL6A6, COLEC10, CPB1, CPM, CPN2, CPNE4, CRCP, CREG2, CRIP2, CRMP1, CRPPA, CRTC3, CSF1R, CSF2RA, CSMD1, CSNK1G1, CSNK1G2, CSTPP1, CTDP1, CTDSPL, CTNND2, CTPS2, CTRB2, CWC27, CXCL16, CXorf38, CYP3A43, DAB1, DAB2IP, DACH2, DACT2, DAP, DCAF6, DCBLD2, DCC, DCDC2, DCLK1, DCLK2, DEAF1, DENND1B, DEUP1, DGKB, DGKH, DHRSX, DHX57, DIP2B, DIP2C, DLG1, DLGAP1, DMBT1, DMD, DMPK, DMXL2, DNAH5, DNAH6, DNAH8, DNAH9, DNAJC1, DNAJC15, DOC2B, DOCK5, DOCK7, DOCK8, DPP10, DPP6, DSE, DSTYK, DUS3L, DVL3, DYNLRB1, EDARADD, EHMT1, EIF4E, EIPR1, ELMO1, ELMOD1, EMID1, ENAH, EPHB1, EPSTI1, ERBIN, ERG, EXD3, EXOC2, EXOC3L4, EXOC4, EXOC6B, EXT1, EYS, F10, F2, FAM13A, FAM149A, FAM20A, FAM20C, FAT1, FBXL7, FGF10, FGF12, FGF14, FHIP1A, FKBP15, FKBP5, FLI1, FMN2, FNDC1, FOXP1, FRAS1, FREM3, FSTL4, FYB2, GABBR2, GABRB3, GABRG1, GABRR1, GALNS, GALNT15, GALNTL6, GASK1A, GBP3, GCSH, GET4, GHR, GIP, GLRA3, GMDS, GP6, GPATCH1, GPATCH2, GPC5, GPD1L, GPR149, GPR156, GRIA4, GRID2, GRIN3A, GRXCR1, GSPT1, GUCY1A2, HACD2, HACE1, HCN2, HGF, HGSNAT, HHAT, HIGD1A, HKDC1, HMGCLL1, HNRNPM, HOMER2, HORMAD1, HPSE, HS3ST2, HSD17B14, HSD17B3, HSF2BP, HTR5A, HYDIN, IARS2, IBA57, IFT122, IGL, IL1RAP, IL2RA, IMMP2L, INCENP, IQGAP3, IRS2, ITGA1, ITGA11, ITGA4, ITPR2, JAG2, JMJD1C, KANK1, KANK2, KATNAL1, KCNB2, KCNIP1, KCNIP4, KCNJ12, KCNMA1, KCNMB2, KDM4C, KIAA0825, KIAA1217, KIZ, KLF12, KLHDC1, KLHL1, KLHL3, KMT5B, KSR2, LAMA1, LAMA2, LARP1, LCP1, LGI1, LHFPL3, LHFPL6, LHX9, LILRA3, LINGO1, LINGO2, LMBR1, LONP2, LPA, LPAR1, LPGAT1, LPP, LRCH3, LRFN5, LRMDA, LRP1B, LRRC27, LRRIQ3, LSG1, LTBP1, LVRN, LYPLA1, MACROD2, MAD1L1, MAGI2, MAGI3, MAGT1, MAML2, MAP2K1, MAP3K13, MAP4K4, MAPK9, MAPRE2, MARCHF1, MARCHF4, MARVELD2, MAST3, MBP, MCM8, MCUB, ME3, MECOM, MEF2C, MEGF6, METTL21A, MGA, MGAT4C, MICAL2, MICAL3, MID1, MITF, MMP20, MOV10L1, MOXD1, MRPL42, MRTFA, MS4A1, MS4A6A, MSH3, MSI2, MTBP, MTMR12, MTMR7, MTUS2, MUC12, MUC20, MUC22, MUC3A, MUC5AC, MYBL2, MYCT1, MYO15A, MYO16, MYO5B, MYO5C, MYO9B, MYOF, MYOM2, MYOM3, NALCN, NALF1, NAV3, NCEH1, NCKAP5, NCOA7, NDST3, NDUFA10, NEDD4L, NFIC, NHS, NIBAN1, NKAIN2, NLN, NLRP1, NME7, NOS1AP, NOTCH1, NPR2, NRG1, NRG3, NRP1, NRXN3, NSUN4, NT5M, NTM, NTSR1, NWD2, NXN, NXPE1, NXPH1, OLFM2, OPRL1, OPRM1, OVCH2, OVOL2, OXR1, P3H2, PADI1, PADI4, PALM, PALM2AKAP2, PAN3, PAQR5, PARD3B, PATJ, PBLD, PCCB, PCNT, PCNX1, PCSK5, PDE2A, PDE4DIP, PDGFD, PDLIM3, PDLIM5, PDSS1, PDZRN4, PEX5L, PFKFB3, PGCKA1, PHF21B, PHYHD1, PIAS1, PIGU, PIK3R6, PITPNA, PITPNC1, PKD1L2, PKHD1, PKHD1L1, PKNOX2, PKP2, PLA2G4C, PLA2R1, PLAUR, PLCB1, PLCH1, PLEKHA7, PLEKHB2, PLEKHS1, PLPP3, PLPP4, PLSCR4, PLTP, PLXNC1, POLR3G, POPDC1, PPARG, PPFIA1, PPFIA2, PPM1H, PPP1R12B, PPP1R12C, PPP1R1C, PPP2R5A, PPP2R5E, PPP4R2, PRDM15, PRDM5, PRIM2, PRKAR1B, PRKCB, PRKCE, PRKG1, PRORP, PRP4K, PRPSAP2, PRR21, PRR5-ARHGAP8, PSD3, PSMA8, PSMD1, PTPN9, PTPRD, PTPRF, PTPRJ, PTPRN2, PTPRT, PUM3, PXDNL, PYGL, RAB31, RABEP1, RAD51B, RAD52, RARS2, RASA3, RASEF, RASGRP3, RBMS2, RBPMS, RDH12, RELN, REV1, RGS7, RILPL2, RIMBP2, RIPOR2, RNF144B, RNF145, RNF38, ROBO1, ROBO2, RPH3AL, RPIA, RPTOR, RRAS2, RSPH14, RSRC1, RSRC2, RTN4RL1, RYR2, SAGE1, SAMD11, SBF2, SBK2, SBNO2, SCAP, SCML4, SCN3A, SCUBE1, SDK1, SDK2, SEC14L1, SEC22B, SEMA5A, SEMA6A, SENP5, SEPTIN14, SERAC1, SGCZ, SGK1, SGSM1, SGSM3, SHANK2, SHC2, SHISA6, SKA3, SLC12A7, SLC12A8, SLC14A2, SLC15A5, SLC25A18, SLC25A24, SLC25A37, SLC2A9, SLC35F3, SLC44A5, SLC6A18, SLC9A3, SLCO3A1, SLF2, SLIT2, SMAD1, SMAD3, SMG1, SMG6, SMU1, SMYD3, SNRNP27, SNRPN, SNTB1, SNTG1, SNTG2, SNX24, SORBS1, SORCS2, SOX5, SP100, SP140L, SPACA9, SPAG16, SPEF2, SPOCK3, SPTA1, SPTB, SRPRB, STIM2, STK32A, STK38L, STK39, STPG2, SUCLG2, SUGCT, SUN1, SVIL, SVOPL, SYN3, SYNDIG1, SYNM, SYPL1, SYT14, SYT17, SYT6, SZT2, TAF3, TAF4, TAFA2, TAFA4, TAFA5, TARBP1, TBC1D22B, TBC1D5, TCERG1L, TCF7L1, TCOF1, TDRD5, TEKT5, TENM4, TGFBR3, THSD4, TJP2, TLL1, TMEM108, TMEM120B, TMEM131, TMEM132C, TMEM132D, TMEM170B, TMEM192, TMEM243, TMEM41B, TMEM43, TMTC1, TNKS, TOX2, TPCN2, TPH2, TPPP, TRA, TRAF3IP3, TRAPPC11, TRAPPC8, TRAPPC9, TRB, TRIM6-TRIM34, TRPC4AP, TRPC6, TRPM2, TRPM7, TRPS1, TSBP1, TSHR, TSNARE1, TSPAN8, TSPAN9, TSPO, TUBGCP2, TXNRD3, TYR, TYW1B, UACA, UBE2E3, UGGT2, UIMC1, ULK4, UMODL1, UNKL, USP32, UTP20, UTRN, VAMP7, VCF2, VPS13B, VPS53, VSTM4, VWA8, WDFY4, WDR25, WDR47, WIPF2, WRAP73, WWOX, WWP2, XAGE3, XKR4, XPO4, XRN2, XYLT1, XYLT2, YTHDC2, ZBTB20, ZC3H12C, ZC3HAV1, ZDHHC14, ZFP14, ZFPM2, ZFYVE28, ZGRF1, ZHX3, ZMAT4, ZNF415, ZNF425, ZNF512B, ZNF521, ZNF529, ZNF568, ZNF595, ZNF609, ZNF623, ZNF665, ZNF678, ZNF681, ZNF7, ZNF701, ZNF730, ZNF880, ZSCAN29
